Paper: PMC6912924
Gene lists read by software from the paper's tables and supplementary files (Rummagene). Names were converted to human gene symbols, whatever the organism studied; row order is not kept.

Column: ECE3-9-13495-s001.docx-0-Unnamed_0; ECE3-9-13495-s001.docx-1-Unnamed_0
Caption: laboratory infections where animals were treated with an anthelmintic halfway through the trials (Figure **S1**)  Click here for additional data file
Genes (8): GATA3, IFNA1, IL10, IL13, IL4, IL5, MUC2, MUC5AC
